Source: Rummagene, which extracts columns of genes from supplementary tables. Genes are given as human symbols even where the study used another organism, and not in the table's order.

Genes (865): A1CF, ABRAXAS1, ABRAXAS2, ACTB, ACTL6A, ACTL6B, ACTR2, ACTR3, ACTR3B, ACTR5, ACTR6, ACTR8, ADNP, AEBP2, AHCTF1, AICDA, AIRE, AKAP1, ALKBH1, ALKBH3, ANP32A, ANP32B, ANP32E, APBB1, APEX1, APOBEC1, APOBEC2, APOBEC3A, APOBEC3B, APOBEC3C, APOBEC3D, APOBEC3F, APOBEC3G, APOBEC3H, ARID1A, ARID1B, ARID2, ARID3A, ARID3B, ARID3C, ARID4A, ARID4B, ARID5A, ARID5B, ARRB1, ASCL1, ASCL2, ASF1A, ASF1B, ASH1L, ASH2L, ASXL1, ASXL2, ASXL3, ATAD2, ATAD2B, ATF2, ATF7IP, ATM, ATN1, ATR, ATRX, ATXN7, ATXN7L3, AURKA, AURKB, AURKC, BABAM1, BABAM2, BACC1, BAG6, BAHD1, BANF1, BANF2, BANP, BAP1, BARD1, BAZ1A, BAZ1B, BAZ2A, BAZ2B, BBX, BCL10, BCOR, BCORL1, BMAL1, BMI1, BOD1, BPTF, BRCA1, BRCA2, BRCC3, BRD1, BRD2, BRD3, BRD4, BRD7, BRD8, BRD9, BRDT, BRMS1, BRMS1L, BRPF1, BRPF3, BRWD1, BRWD3, BTAF1, BUB1, CARM1, CBX1, CBX2, CBX3, CBX4, CBX5, CBX6, CBX7, CBX8, CDC6, CDC73, CDK1, CDK17, CDK2, CDK3, CDK5, CDK7, CDK9, CDY1, CDY2A, CDYL, CDYL2, CECR2, CENPC, CHAF1A, CHAF1B, CHD1, CHD1L, CHD2, CHD3, CHD4, CHD5, CHD6, CHD7, CHD8, CHD9, CHEK1, CHMP1A, CHMP1B, CHRAC1, CHTOP, CHUK, CIC, CIRSR, CIT, CLNS1A, CLOCK, CRB2, CREBBP, CSNK2A1, CTBP1, CTBP2, CTCF, CTCFL, CTR9, CUL1, CUL2, CUL3, CUL4A, CUL4B, CUL5, CXXC1, DAPK3, DAXX, DBF4, DBF4B, DDB1, DDB2, DDX21, DDX50, DEK, DHX30, DIDO1, DMAP1, DNAJC1, DNAJC2, DND1, DNMT1, DNMT3A, DNMT3B, DNMT3L, DNTT, DNTTIP2, DOT1L, DPF1, DPF2, DPF3, DPPA3, DPY30, DR1, DTX3L, DUSP1, DZIP3, E2F6, EED, EHMT1, EHMT2, EID1, EID2, EID2B, ELP1, ELP2, ELP3, ELP4, ELP5, ELP6, EMSY, ENY2, EP300, EP400, EPC1, EPC2, ERBB4, ERCC6, ERCC6L, ERCC6L2, EXOSC1, EXOSC2, EXOSC3, EXOSC4, EXOSC5, EXOSC6, EXOSC7, EXOSC8, EXOSC9, EYA1, EYA2, EYA3, EYA4, EZH1, EZH2, FBL, FBRS, FBRSL1, FBXL19, FMR1, FOXA1, FOXO1, FOXP1, FOXP2, FOXP3, FOXP4, FTO, FXR1, FXR2, GABRG1, GADD45A, GADD45B, GADD45G, GATAD1, GATAD2A, GATAD2B, GFI1, GFI1B, GLYATL1, GLYR1, GSE1, GTF2I, GTF3C1, GTF3C4, HASPIN, HAT1, HBP1, HCFC1, HCFC2, HDAC1, HDAC10, HDAC11, HDAC2, HDAC3, HDAC4, HDAC5, HDAC6, HDAC7, HDAC8, HDAC9, HDGF, HELLS, HIF1AN, HINFP, HIRA, HIRIP3, HJURP, HLCS, HLTF, HMG20A, HMG20B, HMGA1, HMGA2, HMGB1, HMGB2, HMGB3, HMGN1, HMGN2, HMGN3, HMGN4, HMGN5, HNF1A, HNRNPA1, HP1BP3, HR, HSPA1A, HUWE1, IDH1, IDH2, IFIT3, IGFBP7, IKZF1, IKZF3, ING1, ING2, ING3, ING4, ING5, INO80, INO80B, INO80C, INO80D, INO80E, JADE1, JADE2, JADE3, JAK2, JARID2, JDP2, JMJD1C, JMJD4, JMJD6, JMJD7, JMJD8, JPT1, KANSL1, KANSL2, KANSL3, KAT2A, KAT2B, KAT5, KAT6A, KAT6B, KAT7, KAT8, KDM1A, KDM1B, KDM2A, KDM2B, KDM3A, KDM3B, KDM4A, KDM4B, KDM4C, KDM4D, KDM4E, KDM5A, KDM5B, KDM5C, KDM5D, KDM6A, KDM6B, KDM7A, KDM8, KEAP1, KMT2A, KMT2B, KMT2C, KMT2D, KMT2E, KMT5A, KMT5B, KMT5C, L3MBTL1, L3MBTL2, L3MBTL3, L3MBTL4, LAS1L, LBR, LEO1, LMNA, LMNB1, LMNB2, LRWD1, MAP3K7, MAPKAPK3, MASTL, MAX, MAZ, MBD1, MBD2, MBD3, MBD4, MBD5, MBD6, MBIP, MBTD1, MCRS1, MDC1, MDM2, MDM4, MEAF6, MECOM, MECP2, MEN1, MGA, MGMT, MIER1, MIER2, MIER3, MIS18BP1, MLLT1, MLLT10, MLLT3, MLLT6, MOCS1, MORF4L1, MORF4L2, MOV10, MPHOSPH8, MRGBP, MSH6, MSL1, MSL2, MSL3, MST1, MTA1, MTA2, MTA3, MTF2, MYBBP1A, MYO1C, MYSM1, NAA60, NAP1L1, NAP1L2, NAP1L3, NAP1L4, NAP1L5, NASP, NAT10, NBN, NCOA1, NCOA2, NCOA3, NCOA4, NCOA5, NCOA6, NCOA7, NCOR1, NCOR2, NEK6, NEK9, NFRKB, NFYB, NFYC, NIPBL, NOC2L, NPAS2, NPM1, NPM2, NSD1, NSD2, NSD3, NSL1, NUCLEOLIN, OGA, OGT, ORC1, ORC2, PADI1, PADI2, PADI3, PADI4, PAF1, PAGR1, PAK2, PARG, PARP1, PARP2, PARP3, PARP4, PATZ1, PAXIP1, PBK, PBRM1, PCGF1, PCGF2, PCGF3, PCGF5, PCGF6, PCNA, PDP1, PDS5A, PDS5B, PELP1, PES1, PHC1, PHC2, PHC3, PHF1, PHF10, PHF12, PHF13, PHF14, PHF19, PHF2, PHF20, PHF20L1, PHF21A, PHF21B, PHF23, PHF3, PHF6, PHF7, PHF8, PHIP, PIWIL4, PKM, PKN1, POGZ, POLE3, PPARGC1A, PPM1G, PPP2CA, PPP4C, PPP4R2, PPP4R3A, PPP4R3B, PPP4R3C, PRC1, PRDM1, PRDM10, PRDM11, PRDM12, PRDM13, PRDM14, PRDM15, PRDM16, PRDM2, PRDM4, PRDM5, PRDM6, PRDM7, PRDM8, PRDM9, PRKAA1, PRKAA2, PRKAB1, PRKAB2, PRKAG1, PRKAG2, PRKAG3, PRKCA, PRKCB, PRKCD, PRKDC, PRMT1, PRMT2, PRMT3, PRMT5, PRMT6, PRMT7, PRMT8, PRMT9, PRPF31, PRR12, PRR14, PSIP1, PWWP2B, PYGO1, PYGO2, RAC3, RAD51, RAD54B, RAD54L, RAD54L2, RAG1, RAG2, RAI1, RARA, RB1, RBBP4, RBBP5, RBBP7, RBP1, RBX1, RCC1, RCOR1, RCOR2, RCOR3, REST, REV1, RING1, RIOX1, RIOX2, RIT1, RLIM, RMI1, RNF168, RNF17, RNF2, RNF20, RNF40, RNF8, RPS6KA3, RPS6KA4, RPS6KA5, RRP8, RSAD1, RSF1, RTF1, RUVBL1, RUVBL2, RYBP, SAFB, SAP130, SAP18, SAP25, SAP30, SAP30L, SATB1, SATB2, SCMH1, SCML1, SCML2, SCML4, SENP1, SENP3, SET, SETBP1, SETD1A, SETD1B, SETD2, SETD3, SETD4, SETD5, SETD6, SETD7, SETD9, SETDB1, SETDB2, SETMAR, SF3B1, SF3B3, SFMBT1, SFMBT2, SFPQ, SGF29, SHPRH, SIN3A, SIN3B, SIRT1, SIRT2, SIRT3, SIRT4, SIRT5, SIRT6, SIRT7, SKP1, SLF1, SMARCA1, SMARCA2, SMARCA4, SMARCA5, SMARCAD1, SMARCAL1, SMARCB1, SMARCC1, SMARCC2, SMARCD1, SMARCD2, SMARCD3, SMARCE1, SMC1A, SMCHD1, SMYD1, SMYD2, SMYD3, SMYD4, SMYD5, SNAI2, SND1, SP1, SP100, SP110, SP140, SPEN, SPOP, SRCAP, SRRM2, SRSF1, SRSF3, SS18L1, SS18L2, SSRP1, STK31, STK4, SUDS3, SUPT16H, SUPT3H, SUPT6H, SUPT7L, SUV39H1, SUV39H2, SUZ12, SYNCRIP, TADA1, TADA2A, TADA2B, TADA3, TAF1, TAF10, TAF12, TAF1L, TAF2, TAF3, TAF4, TAF5, TAF5L, TAF6, TAF6L, TAF7, TAF8, TAF9, TAF9B, TBL1XR1, TCF4, TDG, TDRD1, TDRD12, TDRD3, TDRD5, TDRD7, TDRD9, TDRKH, TERF1, TERF2, TET1, TET2, TET3, TEX10, TFDP1, TFF1, TFPT, TLE1, TLE2, TLE4, TLK1, TLK2, TNP1, TNP2, TONSL, TOP2A, TOP2B, TOPBP1, TOX, TOX2, TOX3, TOX4, TP53, TP53BP1, TRDMT1, TRIM16, TRIM24, TRIM27, TRIM28, TRIM33, TRRAP, TSPY1, TSPYL1, TSPYL2, TSPYL4, TSPYL5, TSPYL6, TSSK6, TTF2, TTK, TXN2, TYW5, UBE2A, UBE2B, UBE2D1, UBE2D3, UBE2E1, UBE2H, UBE2N, UBE2T, UBN1, UBR2, UBR5, UBR7, UBTF, UCHL5, UHRF1, UHRF2, UIMC1, UNK, USP11, USP12, USP15, USP16, USP17L2, USP21, USP22, USP3, USP36, USP44, USP46, USP49, USP7, UTY, VDR, VEZF1, VPS72, VRK1, WAC, WDR5, WDR77, WDR82, WSB2, XRCC1, YAF2, YEATS2, YEATS4, YWHAB, YWHAE, YWHAZ, YY1, ZBTB16, ZBTB24, ZBTB33, ZBTB38, ZBTB4, ZBTB7C, ZCWPW1, ZCWPW2, ZFAT, ZFP57, ZGPAT, ZHX1, ZHX2, ZHX3, ZMYM1, ZMYM2, ZMYM3, ZMYM4, ZMYM5, ZMYM6, ZMYND11, ZMYND8, ZNF217, ZNF516, ZNF532, ZNF541, ZNF592, ZNF687, ZNF711, ZNHIT1, ZRANB3, ZZZ3
Column: DataSheet1.xls-Sheet1-chromatin_regulators-related_gene
Caption: Click here for additional data file

Paper: PMC9630733
